Paper: PMC11657831
Gene lists read by software from the paper's tables and supplementary files (Rummagene). Names were converted to human gene symbols, whatever the organism studied; row order is not kept.

Column: 12885_2024_13286_MOESM2_ESM.xlsx-Sheet1-Supplementary_Table_1_Relapse-related_differential_proteins
Genes (55): RPL35 PRKCB RPL24 ERP44 AHSA1 YARS1 ANXA4 MAT2A WFDC2 AIF1 THBS4 PCNP SEMA4B CFI SVEP1 PRG3 SRP9 CFD HLA-DRB1 MMRN2 PDCD1LG2 MYL12B CFHR1 CASP3 PCDH18 CD47 IL6ST GNPDA2 FBN1 MARCO CSRP1 DCXR H1-3 AARS1 HBG1 JAG1 PRPS2 LCN2 CADM1 PCDHGC4 CNN2 PTMS CD63 PSMD4 CSNK2B PDIA6 PSMD12 ADIRF PTPRB PAM CTSG ATP5F1A EHD3 POSTN BASP1

Column: 12885_2024_13286_MOESM3_ESM.xlsx-Sheet1-Supplementary_Table_2_RFS-related_differential_proteins
Genes (29): CDHR2 EFEMP1 ART3 F13B NOTCH3 CDH6 IL6ST MMP2 ALDOB FBN1 HSPE1 FCN2 COL1A1 RELN THBS4 NUCB1 POSTN NCAM1 SOD3 UMOD FGFR1 ROBO4 LYVE1 DPYSL2 COL3A1 DPP4 CELA2A ITGB2 HSP90B1
